Gene lists read by software from the paper's tables and supplementary files (Rummagene). Names were converted to human gene symbols, whatever the organism studied; row order is not kept.

Genes (5): TSPAN4, NDST1, PRKCA, CXCL12, RAC1
Column: ADVS-13-e04871-s002.docx-2-Unnamed_1

Paper: PMC12866717
